Paper: PMC8626088
Gene lists read by software from the paper's tables and supplementary files (Rummagene). Names were converted to human gene symbols, whatever the organism studied; row order is not kept.

Column: elife-65502-supp2.xlsx-Number_of_inputs-brain_region; elife-65502-supp2.xlsx-Quantification_of_inputs-brain_region; elife-65502-supp3.xlsx-Signal_volume_of_outputs-brain_region; elife-65502-supp3.xlsx-Quantification_of_outputs-brain_region
Caption: shown as mean ± s.e.m., n = 4 per group. The source data see **Supplementary file 2**  Quantification and comparison of whole-brain inputs to glutamatergic and GABAergic neurons in the DR and MR
Genes (5): STATH, MB, KDM5D, OCA2, TH
